Paper: PMC12278530
Gene lists read by software from the paper's tables and supplementary files (Rummagene). Names were converted to human gene symbols, whatever the organism studied; row order is not kept.

Column: 11658_2025_770_MOESM1_ESM.docx-2-Gene
Genes (8): BHLHE40, FOS, GAPDH, GRB7, HMGA1, ILF2, LIPG, SOX9
